Paper: PMC12721125 (part 1 of 164)
Source: Rummagene, which extracts columns of genes from supplementary tables. Genes are given as human symbols even where the study used another organism, and not in the table's order.

Column: peerj-13-20467-s006.xlsx-c5_go_v2023_2_Hs_symbols-Unnamed_2
Genes (2449): ACER2, ADNP, DNM3, AGBL2, SEPTIN12, CEBPZ, CAMKK2, PSEN1, ANXA1, ADPRH, DCT, CTBS, NCAPD2, ACAP2, GPC3, AGO2, TAS2R1, CHST12, CASP10, AP1AR, CX3CL1, BNIP1, CCN3, COL1A1, RAD21, ALKBH1, ABAT, GPI, GPR6, CBX4, CDK5RAP2, GPR171, SLC25A18, BCAS2, COL15A1, B4GALT7, GUCA1ANB-GUCA1A, AGTPBP1, ADAM9, COPS7A, RRN3, BMP10, ADD2, AXIN1, ADAD1, DMTN, CSKMT, AATF, ATRAID, DIO1, FOXL2, GDF3, HIPK2, AVP, CHRNA3, ARHGEF7, DLX1, HTR3A, RRM1, APOBEC3H, NAA15, KCNA5, IL17RA, CANX, BATF, BPGM, LALBA, APPL1, CDH2, ABCA7, HOXA3, ALDH1L2, EPB41, FOSL2, ADHFE1, MDM2, DDX1, DPEP1, GRM6, CBX1, HSPA1A, ATP1B1, DHX9, GFRA1, HOXA5, CALCRL, RACGAP1, GPR148, BRCA2, EME1, CLYBL, CDK2, PGF, MTPAP, ABHD15, BLOC1S6, AARS1, CCDC66, NPBWR1, CYP1A2, IL18R1, BAAT, CCKBR, BMPER, CACNA1G, CCDC102B, EDNRB, GUCY1A1, CD1A, ERCC5, ACER1, GALC, OTUD6A, AICDA, SLC18B1, ADPGK, ANKRD11, ARL3, CHTOP, SLC23A1, JAK2, AIFM3, KRTCAP2, DACT1, HINT1, FGF11, POLR1G, EDNRA, CEP83, APP, EDA, CUL4B, EXOC4, BMP5, AHNAK, ANKRD53, DAZAP2, DDRGK1, CHAC1, APPBP2, ANXA2, CD4, CNP, DDIT3, FUT3, CEP85, ELP1, COPS2, AFF3, GCSH, BMF, COQ6, AIRE, PSMA1, CACNB4, BCKDHA, EXOSC1, C1orf115, ATP13A1, GSK3B, BLOC1S3, DDR2, EDEM1, SF1, ERO1A, ADH5, BCL11A, SULT1A1, SLC12A1, ARIH2, KNL1, ALDH1A3, ACADSB, ANKRD13C, CEBPB, CSF1, ACAT1, CCDC78, DHFR2, AKIRIN2, HIP1, ADRA2A, AIM2, AOC1, CIDEB, CAMSAP1, FA2H, INTS13, AMACR, CITED2, ALKBH8, ALG1, SLC60A1, CIDEA, CTC1, AMOT, LSM2, ARVCF, BLOC1S1, GCC2, ANO3, BACH1, ARHGEF26, CELA1, GPNMB, PRKAA1, MEIOSIN, UGT1A1, FLG, EZR, EFCAB9, ALOX5AP, ANKRD27, IP6K1, HRH1, CTNNB1, APLF, BLTP1, CYP17A1, ANKRD34A, ADAM2, B4GALT5, MSH2, CCS, DAB2, AKR1C3, COL27A1, GRP, TAF1A, CFAP221, ATXN7, HAND1, D2HGDH, LTV1, CAMK2B, CD209, BSN, CAPZA1, ACCS, CYBC1, ABI2, CD84, FCGR1A, EPHX2, ACTG2, MFSD12, BCL10, NDNF, BDKRB2, IKBKE, SLC2A1, CRMP1, GPHB5, CELSR1, AQP11, CYLD, ASH1L, AQP4, ALDH9A1, GOT1, ADCYAP1R1, ALOX12B, EGR2, CLP1, ADIPOR1, MIOS, FOS, ARMCX5-GPRASP2, CWC27, H1-0, SLC25A15, CCR6, GPER1, GPM6B, AGO1, CDKN1B, CD40, ANO9, FABP1, ASNS, ASCL2, CD2, AHCYL1, AMDHD2, AGTR1, FBXL19, CDH23, DMKN, BRAP, GATA3, EQTN, ABCG2, FCSK, ACAP3, ADORA2A, HCFC1, INPP1, DESI1, FGFR1, SLC3A2, CLDN3, CENPE, ANPEP, AZGP1, HSD17B10, CAT, LCT, EIF4A1, CER1, ARX, HIF1AN, ALDH1L1, IRAK1, KLF7, FUT1, CPLX2, DCTPP1, DAB1, ATP2B1, NUP35, A4GALT, CBR3, DYNLL2, DNAJC15, AUNIP, AKAP4, SDHA, AFTPH, AGL, ABCB9, CDH3, C1QA, CRB2, CTNNBIP1, DBH, ASL, FN1, GTF3A, ABCC4, ACE2, CWH43, CDK2AP2, JMJD6, CDA, ARF1, AGAP2, AVIL, CTR9, SLC16A1, PITPNC1, AP1B1, CACTIN, AURKA, NT5C, AHCY, DTL, ATP1B2, EXTL3, DNAH1, CYSLTR1, ATPSCKMT, COX7A1, ADPRHL1, DAP3, DDX20, ALX4, ADM, GHITM, BHMT, ADGRB1, KCNK4, CATSPERT, ANKRD13A, ADRB2, EPX, FFAR1, CRK, EGLN2, APTX, NANOS2, ABCC2, AKNA, CBL, CETN2, EFNA3, BOLA2, JAM2, LPIN1, BNIPL, CCL3, ACP4, CEP112, LSM7, CBS, CA8, CCDC22, CACNA1A, AMTN, EOGT, CDC14A, EEF1A1, GDE1, NCKAP1L, APOA5, APCDD1, AKT3, ALK, ANKIB1, ACVR2B, DKK1, CLEC12B, ATP11A, CTH, AURKAIP1, FDFT1, GDF9, HMGA2, PRKN, MCM3, CDC25A, CACHD1, CCT8L2, AMDHD1, KCNE3, ACP2, ATAD5, ATOX1, AKAP11, ARF4, CFP, BRCA1, HLA-DOA, CD63, DSC2, ACOX1, CTNS, AP3B1, HLA-A, GFAP, FUCA1, ASDURF, ABCA12, GABRA2, ABT1, SPTLC1, SRGAP2, ADAMTSL4, POLR2A, EIF2B1, CTSB, DCK, BCO1, ZC3H11D, B3GALT1, AQR, CEP131, BRDT, EEA1, IL16, HPGD, CX3CR1, CMPK2, DHTKD1, ASPH, ITPR1, FYCO1, ABCD1, CHST4, AXDND1, NHP2, CLTC, CD46, CENPV, CYP1B1, DUT, PDPN, CD300LF, PDZK1, ARID2, AGA, MAPKAP1, JPH2, CHMP4A, CBLIF, CARD11, GLI1, AIPL1, LMTK1, CAPRIN1, ABCB10, CCDC80, ACOX2, TIMM10, GM2A, CALD1, ALOXE3, BRMS1, LILRB4, CCNE1, RFC1, COPS3, CHD7, CARNS1, EPHA7, ACIN1, ACTC1, BCAP29, P4HA1, ABCB11, AAR2, KIF3B, ATP7A, AGER, CAPN3, EVPL, ZDHHC15, CELSR2, DNASE2, BMS1, CPSF1, ADAP1, SLC24A1, GATA1, ATG4A, MDN1, ARMC9, EXO1, CHRFAM7A, CAAP1, CRYZL2P-SEC16B, ACAA2, NPY, SLC13A1, IGF1R, ANKS1A, GNG7, MLH1, LIF, BIN1, COMMD1, CD28, IL1R1, EHHADH, CC2D1A, PSMA8, CDH11, FOXRED1, ATOH7, PAK2, CHTF18, AP2B1, CLN5, GON7, CD83, TIMM22, ANXA3, LAMA5, ARMC8, ASIC1, ARL2, ARRDC4, ARRB2, CHM, ARID5B, GHRHR, CMTM8, ALCAM, BTAF1, SSTR1, EIF2S2, CEBPA, F3, COL2A1, ARHGAP5, CC2D2A, EPS8, BMI1, CALB2, AMER1, CALM1, LIG4, DISC1, CCNH, ABHD1, ARHGDIA, DDX56, KAT2A, ATP10B, EGR1, CD47, ABCC6, EPG5, CYP26A1, ARTN, CLMN, AACS, SLC15A4, EPB42, BDH2, AP2A2, BAD, AK3, LIN28A, AEN, APOC3, CCDC38, COLQ, FHDC1, ANKRD9, EPHB1, GNAT2, CLIP3, CYP27A1, LRRK2, OTUD7A, CCND1, ARPIN, CLN8, GPR141, CD200R1, ETS1, ATG12, CCT2, CRY1, CD79A, ANGPTL8, RAD54L, PARD3, AR, GNLY, BRD4, AMFR, CLNK, C5AR1, ARL5A, GSN, ERCC1, POLD1, IFT38, EMILIN1, ARRDC3, CKB, ANXA11, ACLY, ABCA13, PKN1, APOE, SLC28A1, ADAMTS8, SERPINA5, BEGAIN, AHI1, EIF6, C3, ABCA8, KATNA1, GLRA1, ABRAXAS2, CPSF2, ARFGAP1, ENDOG, NOP53, C1R, APAF1, APOO, LY96, CALCA, BANF1, BHLHA15, IMMP1L, GLB1, BOD1, ADGRG6, ACMSD, ACTL6A, ADIPOQ, NXN, FOXO3, ATP5F1B, SLC25A17, EXOSC2, ALKBH2, ABCB6, CXCL13, DCPH1, ANKH, FKBP10, PEX1, AHSG, CCL21, ATCAY, MC1R, DHX36, CD99L2, AP2S1, BGN, ATAD2B, C4B, SLC2A11, ANKFN1, MAD2L2, CYP19A1, CEND1, FBP1, PHGDH, ADAMTS18, MFSD2A, DAD1, BCL6, ABCA5, ANKRD1, SLC1A1, AFMID, ABI3BP, CCNK, C2CD2L, AMY1A, BHLHE41, ALPL, CEACAM6, CSGALNACT1, DEFA4, AAGAB, AHCTF1, CUL1, APOA4, CST7, CITED1, AP1G1, AFAP1L2, CCR9, PIK3C2A, CAMK1, PIKFYVE, SLC1A4, ANKRD24, FBXW7, CNOT1, IKBKB, CLNS1A, CLDN5, SLC25A26, ALKBH3, SLC38A1, SLC16A10, GLDC, KCNA1, BTRC, VIPAS39, CCDC12, FIGN, HES1, DICER1, CDHR2, CBLB, CARF, ALS2, BAMBI, HDAC10, NR2F1, AIP, DPH1, ALKAL1, ATP10A, ACKR3, ASPDH, CRELD1, CLEC4D, PRPS1, ADPRM, B3GNT2, EDN1, HGS, MBP, AURKB, POFUT3, CAMK1D, ANTKMT, DMC1, CPS1, ARFGEF1, ADI1, CPD, ARG1, HHAT, ASF1A, CACNA1S, HSP90AA1, INHBA, ALDH1A1, C20orf173, ARHGAP35, ATG13, DLG2, ADCY8, DVL1, ALG5, ATF7IP, ACAA1, SLC30A1, CCL11, AQP1, ING3, ERI1, ANXA6, BBS4, FOXB1, ADAMTS12, ENPP3, CHP1, CHMP3, CYP27B1, CERS2, DCAF13, COIL, MBD4, API5, CYTH2, EZH2, CLEC7A, ADAMTS20, INPP4A, AHSA1, BTN2A2, PADI1, ARL6IP1, HS2ST1, BOLL, FBXO38, C11orf97, CCL19, CPT1A, BUD23, PARP1, ALX1, DENND1A, CORO1A, AP2A1, ANAPC11, KDM1A, DSG2, TANK, DAPL1, AKR1B15, C1D, CLCA1, CXCR4, SLC25A31, FCGR2B, CREB1, CAMK4, DMRTA1, SEC11A, DDX3X, AGR2, ABHD6, DCHS1, ADGB, CLN3, CCNT1, CDNF, ETV6, ATG2A, SLC26A5, COXFA4L3, CP, DCANP1, DCXR, ACTN3, ABL2, B4GAT1, AFG3L2, CHD4, CASQ2, DONSON, BNC2, ACD, AKAP8L, CLU, GLS, DIS3L2, DLL1, AGFG1, FGF23, NAF1, ADD1, ABI1, IHH, CYP4F12, AOX1, DVL3, POPDC1, CDC20, CDK9, ANAPC2, INPP5F, ATIC, CUL2, CHGA, COMT, ENPP1, CRHBP, ADGRA2, ERN1, C9orf72, P3H1, CDC45, CCDC120, LSM1, CRTAP, ABCB1, DAPK3, FER, AFF2, MCOLN1, INS, LIAT1, AKAP14, PRDM2, SLC26A11, CXCL12, CEP43, ITGA1, DRAXIN, BDNF, NKD2, BAIAP2L2, SLC17A9, ING4, AK2, HSBP1, COPS5, ADGRG1, CELF3, IL17A, MTNR1B, CCN2, DAB2IP, BBS1, ACVRL1, PHKA1, PSMC1, JAK1, CYBA, CRCP, GPLD1, GNA11, CASK, CD22, CAST, OVGP1, AGRP, CEP120, ABHD17B, CD24, ANGPTL4, NR1H2, BAIAP2, ARC, AKR1C1, ANKRD45, CMTR1, ARHGAP44, ABHD10, FOXE3, DCUN1D1, EEF2K, CD2BP2, CASP2, CCR2, ACTA2, IRGM, ADH1A, GADD45A, SCAF4, DMBT1, P2RX7, AVPR1A, AK5, ADRM1, CCNF, DMAP1, HMGB1, ASAP1, CCNC, CENPF, AASDH, GDA, CHMP1A, ANK2, SLC16A9, EIF2A, DNAI1, CSDE1, ELL, BICD1, EXOSC10, ENO1, ATP5F1A, CAV1, GSS, BBS2, ANKFY1, ACER3, CARTPT, LONP2, GOLGA7, CARMIL2, COX15, ADAMTS3, ALPK1, BUD13, BLOC1S2, EXOC1, CHRNA7, BCKDK, AMD1, ALYREF, CGA, AXIN2, ACP1, CHEK1, ATF2, DDX49, ABLIM3, CLSTN3, THOC1, KPNA1, AMER2, CCNB2, ACADS, CLDN1, CXADR, CPEB2, AKT2, ARNT, C5AR2, DKC1, SLC25A12, AP2M1, ATAT1, CYP1A1, DEGS1, ADD3, AKT1, ADAM8, ADAMTS1, SUN1, EP300, LEF1, APOL1, ASH2L, AAMP, MMACHC, FOXD1, DCTN4, ADCY5, GPSM2, CNBP, CNTNAP2, APOA2, ACE, ENG, GGT1, ARRDC1, NCK1, APPL2, ARG2, NCF1, ELAC2, ARFIP1, NAMPT, AUH, ANP32E, ATP2C2, ALDH1A2, MYL2, CSNK1D, ABCC9, CASP3, FXN, AIF1, ABRA, CTCFL, EPB41L2, GNAO1, CSF2RB, HACL1, BRCC3, FAXDC2, HTR1B, CA2, CD248, APOBR, BCAS4, AKAP8, ACVR2A, BPTF, ADAMTS13, CCL1, GNG8, ABCA3, A2ML1, CTSC, LOC102724159, HBA1, ECM1, FCN1, ANGEL2, ATP4A, DENR, ARHGAP4, ACTG1, MACROH2A1, ACAD9, ADAM10, NKD1, APLP1, BCAP31, ASPA, PIWIL1, AMN1, CPAP, FAM111A, AGBL4, CEP63, CD55, DDX4, ATXN2, ADCY3, ARID5A, CCP110, CCDC88A, EIF5A, ITCH, CALR, AGXT, BTC, SACK1B, TUBGCP2, LPAR1, CCR7, CDH1, AKR1B10, SLC10A1, APELA, BMP6, APRT, CCDC51, F2R, ARHGEF5, AASDHPPT, CDC6, ERCC2, ABHD3, ARMC12, ANTXR1, NUAK1, PLD6, AQP10, CACNA2D1, CACNA1D, KCNK1, ATP23, ACSBG1, HCN2, SAMTOR, ARHGEF15, FMN2, GTF2H2, ABHD2, GSTM1, DNAJB11, FOXI3, CBLN1, PPP4C, HIF1A, BASP1, CIRBP, CHRM5, GAL, CSF1R, ADGRG3, CNR1, CPSF6, CLPB, ACVR1B, CYREN, NXF1, CD36, ENTPD1, EGF, CEP55, ATP1A1, ALG10, SLC75A1, BBS12, BRS3, ADAT2, EPHB2, APLN, AKAP1, EIF3D, CRH, ARRB1, ANKRD31, MAGI2, ASPRV1, HSF1, ATP6AP2, POP1, FCGR3A, CHRM3, HADHA, CEP41, SIRT1, C14orf39, KDM4A, IL6, ABHD4, AKAP6, DTX3L, BAIAP3, SLC17A6, CAV3, CNGA1, GRK1, DXO, GRIK2, BECN1, DNAJC6, PDP1, PRMT1, KDM4D, EGFR, ALPK2, CCT6A, CHPT1, CDADC1, CYP51A1, INTS1, BCL2L12, BRD8, CACNA1C, GADD45GIP1, MEIKIN, CSH1, BLM, AHSP, BCLAF1, EGR3, CASP12, ATP5IF1, CLEC4A, ANAPC1, C6orf52, OPRM1, ACTN4, ERCC4, ADRA2B, ACSS1, NRP1, CCR5, BET1, ANGPT1, HSD3B1, ATF3, ADPRS, BBIP1, CTCF, FGF2, DPM3, PEX10, CTU2, BCR, CRKL, CDK1, EPB41L5, CPNE1, DBX1, AIMP1, ERCC6, ADORA2B, BRAF, EXT1, FMO1, AMIGO1, ATP2B2, CDON, ARL13B, CNTF, AP4M1, CYBB, DLL4, MTREX, PDRG1, AGPAT5, CDC42SE1, RGS2, ANXA13, BST1, FAH, CYP11A1, BCL9, GLI3, AK1, VN1R1, COMP, ASTN2, CD274, CHRM1, ADIPOR2, COL4A3, RAB3A, GTF2A1, ADCY7, INPP5D, ALDH5A1, AIFM2, HIP1R, NDUFAF7, IQGAP1, RAB11B, LGR4, GINS1, FOXA2, CPE, ACAD8, ARMC10, ARL4C, ATG101, FPR1, AZIN1, CAMK2D, FCER1G, BOP1, ABO, IGF1, ABCB5, ACTR6, EPAS1, CASC3, ACVR1, GRIK3, FOXP3, CLDN16, CLCF1, DAXX, NDC1, SFXN5, DSE, ASIC5, DUSP1, ADSS2, ACTN2, GINS3, ADH4, CFC1, CDK20, METTL15, GNB5, EMC1, ERCC3, AKIRIN1, CIAO1, ADA2, ADAM19, ABCC11, KLK8, GBA3, AXL, ATP12A, CFAP206, CLN6, CCL2, BOLA3, LDB1, NAA50, MYCBP2, CYP26B1, CCZ1, CST3, ARL6, CDK5RAP1, OTUB2, CKAP5, DLG4, CDC42, MAP3K7, MCM2, ARMC2, KIR2DS5, ASMTL, BARHL2, ACADVL, IFNAR1, ELAVL4, HDAC1, B3GALT4, PAX2, ARAF, COL11A2, AMBRA1, PIGA, LGR6, IMPDH1, ECE1, CYRIB, DNA2, EXD2, ARHGEF2, SLC35A1, CRABP1, ATXN1L, ANO6, CD160, ABCB4, ADCY9, A1CF, C1QTNF4, CD2AP, MT3, CSK, UNC5A, DEFB136, COPS4, AUP1, ADAM20, DSCAM, AGMAT, ABTB1, ATP8A2, BAG4, OC90, ASTN1, A3GALT2, CENPC, ACACB, FOXP1, FAM3A, ALDOB, CXCL6, ARID1A, AGO4, BAZ2A, CARD9, ACKR2, IL11, CD86, GXYLT1, CASTOR1, CDK4, KIF11, RAB20, CDK5, CCPG1, BSG, FBL, LIPF, GCK, ESR1, RAD51B, IL12A, ANXA9, CD1D, SLU7, FIG4, B3GALT6, TNFRSF10A, CNOT6, APOBEC3A, AWAT2, BCCIP, CYB5R1, MAPK6, HEXIM1, KCNH2, SPO11, SFXN1, AQP5, ANKLE2, NAA10, PEX16, CALHM1, AHR, CHRDL1, ATR, ALDH7A1, FZD3, NUDT10, ADRB3, FGF12, AMN, HTR2A, ABHD16A, AKAP3, AKAP13, ALG10B, BAX, ALPG, DAG1, BCL2L10, CINP, GCSAM, ANAPC7, CARD8, COL5A1, CENPS, HACL2, EIF2AK4, BARD1, ADAMTS5, AGTR2, NCBP1, TGFBRAP1, BOLA1, SLC19A2, ATF5, BSND, B2M, DYRK3, ARL6IP6, ALAD, LRWD1, SLC17A5, COL10A1, CTU1, CDC25C, ICAM1, ALDH18A1, ACSF2, AEBP1, CD3E, CDX1, CCL20, ETS2, RPE, FASLG, DNAJA4, AGK, GJA3, BCDIN3D, CLCN2, CAMP, ACSL1, MAPK1, BMAL1, CIB2, CXCL10, B4GALT1, ORAI1, CIITA, ATXN1, GRSF1, LDLR, KCNA2, BAG3, ACAN, DDAH1, ARL2BP, ACTL9, FTCD, DOC2A, ACOT7, FAF1, LSM10, DBI, APOC1, ST8SIA1, COA8, CEL, ATG14, MAP2K7, HLA-E, FMO2, GALNT1, CASP14, METTL3, CD19, CD1C, NOTCH1, CBLL1, ADAP2, GK, FMR1, ANAPC15, DCLRE1C, BRF1, HBB, E2F1, CEP290, DGCR8, GCKR, ALKBH4, ENPP6, SLC1A5, ACTR2, KMT2A, ABCC8, BAG1, LAMA1, CARM1, ARAP1, SLC25A38, POLR1A, CPT1B, IFNG, CNTNAP1, FCER1A, ALG13, IFT80, ANKRD2, PTPN6, AKAP12, A2M, ASS1, AANAT, GRIK1, BMP2, ELAVL1, FBH1, SLC28A2, CALCR, H3-3A, BFAR, DHX15, CPLX1, FUT6, SLC25A44, C4BPA, ATG3, AKAP5, CD177, ELF4, DGKQ, KCND3, BRSK1, ANKLE1, NHERF1, HES5, ESYT1, ALOX15, AIDA, ARCN1, CDK13, MYO9B, LOX, ADCY2, ASIP, MAJIN, ADCY10, BMPR1B, ABCF3, BICRA, DUOXA1, IL27RA, EYS, DPF2, CES1, KIF17, PRSS50, ATMIN, CYFIP1, ABITRAM, LPCAT3, ATP13A2, FLOT2, FUT8, DNAJC3, ARIH1, DNAJC2, ABCB7, ADAM15, OTC, CLDN11, CAD, FRS2, CLCNKB, BFSP1, CLCN3, AAK1, DSPP, ACY1, CCDC154, ATP2B4, HIKESHI, AMELX, CALB1, BARX2, CBR4, CPEB1, LPCAT1, PLPP1, ELOA, CASQ1, CFAP45, BMP7, FPGT, CCND3, HAP1, PPP1CA, DLD, CRYAB, ACBD3, CTSH, CNEP1R1, SLC5A1, CDIPT, ST6GALNAC1, ATXN3, APLP2, ACP5, POLR1C, AFDN, ACTR1A, ALDH8A1, LRRC8A, IL1RAP, ACRBP, HERC5, ENTPD2, BRIP1, EN1, P2RX1, ARFGAP2, DIS3, AP3B2, PINK1, CFTR, EFNA5, CD74, MTHFD1, HDAC2, COQ9, FGF16, ANKRD17, ACTR10, FOXF1, DRD1, BAG5, SLC15A1, ADAMTSL2, FZD1, PRDX1, PIK3CA, CDS1, BLOC1S5, NUP107, ATF4, ACTB, ABCC3, ATF6, CXCR2, DENND4C, CDKL5, FANCA, PUS1, CLASP1, CCBE1, ADGRE2, CDK5RAP3, ATG7, ANGEL1, GPBAR1, AIFM1, APOC2, ALOX15B, AREG, FGA, COL12A1, GFM1, AASS, GRK2, HNRNPU, GRB2, ALG14, GRIN1, CBFB, BAP1, SLC25A4, BLNK, ANGPTL7, CRYM, ABCA1, PDE10A, MYOZ1, SEC61A1, CARD16, BRD1, IL10RA, CFLAR, CA1, ARHGAP1, ALAS2, CEP295, APOD, B3GAT1, EXOC3, AGBL1, CCM2, GPD1, DHX8, BIRC2, FHIT, ANK1, ASCC2, GLRX, CHST11, ACOD1, EIF2AK1, SERINC3, ARPP19, GDF15, CCDC87, ERBIN, SLC18A1, ASTL, HYDIN, CRLF2, CELF1, APCS, ATG16L1, DIMT1, ASPM, AFF1, ABCD3, AZU1, DNAJA1, BEX4, CHPF, ARR3, CHRNB2, C1GALT1, ADRB1, DLAT, KLK3, DIO3, ANKS4B, GPR83, GLI2, ATP1A3, SLC2A10, DCC, ABCA4, B3GAT3, BEST1, DFFA, CAPN1, DR1, COQ10A, ISG15, ABCG1, CD68, CYP24A1, FGGY, CHST1, HUS1, COL4A1, CDS2, FASTK, ACACA, CASP1, BHLHE40, SLC22A1, GABBR1, DPM2, CADM4, FANCB, BAZ1A, BCL2L1, ACTR3, HAUS1, ACADL, BICD2, EIF3A, EFEMP2, ADIG, FGF10, CDKN2D, G6PC1, AMT, SGCB, CASP8AP2, ANP32B, CPB2, AKR1B1, GNPAT, ADAM11, APEX1, ATRX, CILK1, AKR7A2, GIGYF2, KMT5A, BCS1L, C1QTNF3, GTF3C1, CCNB1, BAG2, ACAD10, ALDOA, CCR1, FTSJ1, ACHE, ADGRV1, GCAT, DNMT1, CDIP1, NUDT19, LUC7L, BLK, ACO2, AGT, APOB, BMERB1, LYG1, AMPD1, G6PD, GLYAT, CHRAC1, NFKBIA, COL17A1, C17orf75, MRPL11, ARL1, DRD2, ADAMTS9, HSPB1, DDX39B, GPIHBP1, ASXL1, AKR1A1, MVB12A, CD3D, ALDH2, FGF17, FRRS1L, CHCHD10, DPYD, ASMT, PLA2G15, CORO1B, CTDNEP1, CLEC16A, IL1R2, KLF4, DNAJC5, IFFO1, EPHA3, AQP8, SCN10A, DLGAP2, BTG2, BCAT1, GHRL, ALG11, SPMIP6, CAMSAP3, DEPDC5, ORMDL1, DERL2, DDX11, CRACD, CDH17, HPX, CIB1, GABRA1, CD300A, CRY2, ABI3, BYSL, FASN, ARFGEF2, BCL11B, ASIC2, LILRB1, APOBEC1, ACTR5, REEP1, KIF1A, FGF8, AGMO, ARID4A, KDM5A, AKT1S1, PKIA, AKTIP, GRIPAP1, NLGN2, C2CD3, DCP2, ARFRP1, AK6, CLEC6A, LRP1, CIART, CUL3, TPGS1, AGPS, ADSS1, GALE, MAML1, HR, ACVR1C, BST2, EPPK1, PARP10, CHID1, AFF4, SLC4A10, ERC2, BCAR1, IFNA1, ACOT4, CXXC1, ATP6V1A, BGLAP, DHDDS, APBB1IP, GLIPR1L1, GALT, BDP1, GAB1, ATP8B1, CRHR1, HFE, ADH7, LEP, AMH, CHFR, DERL1, AJUBA, FGF1, AKAP9, CYBRD1, ASCC3, BDH1, ANO1, CLEC14A, DPM1, CEACAM1, ACADM, RNF20, DUSP10, ANG, ABR, PPP1R3A, FDX2, AMBP, ATL1, RLIG1, CDK6, CTDP1, BOK, NTN1, ADCY1, CDC37, FAS, ADTRP, GLUD1, ATP5MC1, ISY1, DEFA1, SLC6A1, KDM2A, ACTL7A, ASGR2, HSPH1, APOA1, CCDC47, NOL6, CACNG2, CD247, FBXO5, CDKN1A, TRAPPC1, FADD, AAAS, BTBD7, CEBPG, NAPA, ELANE, PLXNB1, COL11A1, ABCG5, ATP1A2, LCMT2, FOXN1, MAP1B, EVI2B, DCP1A, CADPS, TAAR1, GBA1, A4GNT, CYC1, ACTRT1, BCAS3, BABAM2, E2F7, ANLN, ABHD5, LEO1, TSLIG2, ADCYAP1, C1QBP, EP400, EDA2R, EYA1, CDH10, IDH1, ASIC3, AADAT, CHUK, CDK2AP1, ATP2C1, ERBB3, ABCD4, CERT1, IFIH1, BORCS5, AEBP2, DDR1, IL10, CYGB, B3GLCT, ACSM1, ENTPD5, CTSG, EGLN1, IL2, APOC4, CDH5, ENPP7, ABCE1, INPP5A, CHMP4B, CTNNA3, PIH1D1, DDX28, IGF2R, AFG1L, FLAD1, SLC22A11, GPAA1, ARFIP2, AK8, ADISSP, EID3, GPHN, GOLPH3, APLNR, RP2, SENP1, A1BG, NOP56, MRPL18, ACR, ALDH6A1, FFAR4, C5, PLA2G3, ACP3, ALMS1, EIF3C, CNTN2, CHAD, CCL5, GREM1, ARMC1, HRG, RPS6KA1, ACSL4, ASPG, ADARB1, AUTS2, AP4B1, CD81, CCNA2, ADGRL1, ALOX5, IPMK, MYH1, MED1, IMPA1, ARHGAP28, CAV2, NOPCHAP1, ADAMTS16, HK1, CDHR1, AKR1D1, ADAR, ADK, DMRT1, ACSL3, ARMH4, HSPA9, CERS1, AIMP2, PCGF3, ERBB2, MCU, DRD4, MMGT1, CHI3L1, B3GALNT1, ACTA1, ACTN1, ABCB8, GATA6, IL12B, ATP6AP1, LDHA, ACTL6B, ADA, BBLN, AQP9, CYP4A11, SLC38A9, CD34, MAP2K4, LETM1, ALDH1B1, DNAAF19, CBY1, APMAP, HDC, COL3A1, FGFR2, ADRA1A, ADORA1, HELB, ADGRF5, CABP4, LIG3, SNRPB, CLDN18, DMRTA2, BMP4, APOH, SLC22A2, DDB1, ADAMTS10, GRXCR2, ANXA8, ABHD14B, ARHGEF28, ETF1, CALY, CEMIP, MET, APC, COQ3, ABHD17A, CASP8, PARP11, AADAC, ATG10, AMBN, CEACAM5, FLNA, FLT1, ST3GAL1, LMOD1, ABTB3, PARK7, CTLA4, AVPR1B, MTAP, C3AR1, DEFB1, CDC73, ARF6, GATD1, FLCN, CH25H, ALB, BAG6, ANXA7, ATM, SLC13A2, GLP1R, HDAC6, AQP2, ABCC5, CPEB3, ERAP1, GJA1, C9orf78, ANGPTL3, CCDC39, CARMIL1, BCHE, ARHGAP21, CTHRC1, DHX29, ABCC1, HAVCR2, ADAM17, CTNNA1, KAT5, ACTMAP, LDB3, ELOVL1, COBL, ARL6IP5, CFH, CD33, GAS1, CD109, PSMB1, CACNA1H, CCSAP, ASCL1, BAK1, AP3D1, ADSL, RBM20, BCL3, BAHD1, FN3K, CAMK2G, AARS2, HS3ST1, ATOH1, ACOT8, ARL13A, EHMT1, DTNBP1, ELN, ARL8B, BLTP3B, CDT1, ARV1, DNAAF10, EAF1, CILP, BMPR2, LEMD3, DDX21, ASCC1, ADCY6, MTM1, ABHD12, ACBD5, CAVIN1, CARD10, SLC16A6, BTF3, BRINP1, ANK3, PPP3R1, BMPR1A, ANKRA2, CCAR2, ATG4B, CCL23, CD200, FKBP1A, PDK1, AKR1C2, ALOX12, CFAP91, DPYSL5, GBP7, ATP1A4, HELQ, CCN1, ADAM12, CD44, LAMTOR1, CAMK1G, ADCK1, COX18, HM13, BCL2, DHFR, RIDA, CENPA, OSTC, GLA, GRIA1, MAZ, DGAT1, COG1, DUS2, FOXC1, BOC, ATG5, FIS1, ABCF1, AOC3, FXR1, ADGRB3, BNIP3, CRLS1, ABCA2, ADRA2C, EIF1, CCT5, CANT1, FERMT1, PVALEF, ATP2A2, IDI1, OSR1, ACO1, ABRAXAS1, AGRN, MPC1, KDM6A, APH1A, CASD1, ELAC1, BAZ1B, AGPAT1, SCN1B, ABL1, DNAJC10, CBR1, CD14, DAGLA, CAPN10, FCER2, LLGL2, CENPB, C12orf57, ACKR1, GFER, BTK, AAMDC, PPM1A, ABLIM1, ATP2A1, ACSBG2, FCRL3, BUB1, ARSA, ATP6V1B1, SLC11A1, EMB, DLG1, PRPF39, BCL2L11, SLC26A1, HOPX, PFKFB1, SLC39A10
